Source: Rummagene, which extracts columns of genes from supplementary tables. Genes are given as human symbols even where the study used another organism, and not in the table's order.

Genes (59): ACHE, ACP7, ADAMTS9, AP3S2, ARAP1, BCL11A, C2CD4B, CDKAL1, CDKN2B, CMIP, CR2, DCD, DUSP9, FTO, GLIS3, GRB14, HHEX, HMG20A, HMGA2, HNF1A, HNF1B, HNF4A, HUNK, IGF2BP2, IRS1, JAZF1, KCNJ11, KCNK16, KCNQ1, KIF11, KLF14, LPIN2, MAEA, MTNR1B, PCNX2, PEPD, PEX5L, PLS1, PPARG, PRC1, PSMD6, PTPRD, SDHAF4, SLC30A8, SPRY2, SRR, ST6GAL1, TCERG1L, TCF7L2, THADA, TP53INP1, VEGFA, VPS26A, WFS1, WWOX, ZBED3, ZFAND3, ZFAND6, ZPLD1
Column: v1.xml-Table_1-Gene

Paper: PMC3521576
